Paper: PMC8766492 (part 3 of 4)
Gene lists read by software from the paper's tables and supplementary files (Rummagene). Names were converted to human gene symbols, whatever the organism studied; row order is not kept.

Column: Table_1.xlsx-Stages_I-II_vs_Control-gene_symbol
Caption: Stratified analysis allowed the identification of phase and disease stage where dysregulation occurred ( **Supplementary Table S1**)  Click here for additional data file
Genes (2146): AAAS, AASDHPPT, ABAT, ABCA5, ABCB10, ABCB7, ABCB9, ABCC3, ABCC5, ABCE1, ABHD14A, ABHD14B, ABI1, ABRAXAS1, ACAD8, ACADM, ACAP1, ACAP3, ACKR1, ACOT13, ACSL1, ACSL3, ACTG2, ACTL6A, ACTR10, ACTR2, ACTR6, ACYP1, ADAM10, ADAM12, ADAMTS10, ADAMTS9, ADAT1, ADAT3, ADCK5, ADCY8, ADGRL2, ADGRL4, ADH5, ADIRF, ADK, ADNP, AFG2B, AFG3L2, AGA, AGBL2, AGGF1, AGL, AGPAT1, AGPAT5, AGPS, AGR3, AHCYL1, AIFM1, AK3, AK6, AKAP9, AKIRIN1, AKR1C3, ALDH1A1, ALDH9A1, ALG13, ALG14, ALG3, ALMS1, ALPG, ALPP, AMMECR1, AMMECR1L, AMY2B, AMZ2, ANAPC2, ANAPC4, ANGEL2, ANK2, ANKIB1, ANKMY2, ANKRA2, ANKRD12, ANKRD13B, ANKRD13C, ANKRD27, ANKRD29, ANKRD6, ANLN, ANP32E, ANXA1, ANXA3, ANXA7, AOC1, AP2A1, AP3M2, APLP1, APOBEC3B, APOD, APOLD1, APP, APPL1, APPL2, AQP3, ARC, ARCN1, AREL1, ARFGAP3, ARFIP2, ARGLU1, ARHGAP12, ARHGAP18, ARHGDIA, ARHGEF3, ARID4A, ARL1, ARL14EP, ARL15, ARL4D, ARL6IP1, ARL6IP5, ARL8B, ARLN, ARMC1, ARMC3, ARMCX1, ARMCX3, ARMCX5, ARPC2, ARRDC1, ARRDC4, ASAH1, ASAP2, ASB3, ASF1A, ASNSD1, ASPDH, ATAD1, ATAD2, ATG4C, ATG5, ATL1, ATMIN, ATOSA, ATP10D, ATP13A2, ATP1B1, ATP1B2, ATP1B3, ATP23, ATP2C1, ATP5F1A, ATP5PB, ATP5PO, ATP6AP2, ATP6V1D, ATP6V1F, ATP8B1, ATPAF1, ATPSCKMT, ATR, AUH, AURKA, B3GALNT1, B3GNT3, B3GNT8, BAG2, BANF1, BAZ1A, BAZ2B, BBC3, BBIP1, BBLN, BBOF1, BBS12, BBS2, BBS4, BBS7, BBX, BCAM, BCAS2, BCCIP, BCL2L1, BCL3, BCL9L, BCLAF3, BDH2, BGN, BICRA, BIRC6, BIVM, BLOC1S2, BLOC1S6, BMP7, BMPR2, BNIP2, BNIP3L, BOP1, BORA, BORCS7, BPGM, BPIFB1, BRCC3, BRD7, BRSK1, BSG, BTAF1, BTBD1, BTBD2, BTBD3, BTG2, BTG3, BTN3A2, BTN3A3, BUB1B, BUB3, C16orf89, C17orf58, C17orf75, C19orf33, C1D, C1GALT1C1, C1QA, C1QL1, C1QTNF12, C1orf94, C2CD5, C2orf69, C2orf76, C3orf38, C4orf46, C6orf120, C8orf48, C8orf76, C8orf82, CAAP1, CACHD1, CADM1, CALHM2, CAMSAP3, CAP1, CAP2, CAPN15, CAPN2, CAPN7, CAPSL, CAPZA2, CARD16, CASP3, CASP6, CASP7, CASP8AP2, CAST, CAT, CAV2, CBLC, CBR4, CBX3, CCAR1, CCDC124, CCDC146, CCDC28A, CCDC43, CCDC47, CCDC59, CCDC85B, CCDC91, CCDC92B, CCL21, CCNA1, CCNA2, CCNB1, CCNB1IP1, CCNB2, CCNC, CCNE2, CCNG1, CCNH, CCNJ, CCNYL1, CCT2, CCT4, CCT6A, CCT6B, CCT8, CD37, CD58, CD74, CDA, CDC16, CDC23, CDC27, CDC42EP1, CDC42EP5, CDC5L, CDC6, CDC7, CDCA7L, CDH13, CDK1, CDK16, CDK7, CDKN1B, CDKN2AIP, CDKN3, CDO1, CEBPD, CEBPZ, CENPB, CENPC, CENPE, CENPF, CENPK, CENPL, CENPS, CENPU, CENPW, CEP135, CEP162, CEP192, CEP55, CEP57, CEP63, CEP70, CEP76, CEP78, CEP95, CERCAM, CERT1, CETN2, CETN3, CFAP263, CFAP36, CFAP44, CFAP70, CFAP95, CFD, CFI, CFL1, CHCHD3, CHD1, CHEK1, CHMP2B, CHMP4C, CHMP5, CHORDC1, CHPF, CHST12, CHSY1, CHUK, CHURC1, CIBAR1, CIC, CIDEB, CIPC, CIRSR, CITED4, CLCC1, CLCN3, CLDN3, CLDN4, CLDN5, CLEC3B, CLGN, CLHC1, CLIC2, CLK1, CLK4, CLMP, CLNS1A, CLPTM1, CLPX, CLTC, CMAS, CMPK2, CMSS1, CMTM6, CMTR2, CNFN, CNN1, CNN3, CNOT2, CNOT6, CNOT7, CNOT8, CNTN3, COIL, COL18A1, COL21A1, COL5A2, COL6A1, COL6A2, COL9A2, COMMD10, COMMD2, COMMD8, COPB2, COPE, COPS2, COPS3, COPS4, COPS5, COQ2, COQ5, COQ8B, CORO1B, COX20, COXFA4L2, CPE, CPLX1, CPM, CPNE7, CPOX, CPSF2, CPSF3, CPTP, CRACD, CREB3L1, CREG1, CRIP2, CRISPLD1, CRNKL1, CRTC1, CRTC2, CRY1, CRYZ, CRYZL1, CSDC2, CSDE1, CSE1L, CSF3, CSHL1, CSRNP1, CST1, CST4, CSTF1, CSTF2, CSTF3, CTBP2, CTF1, CTNNB1, CTPS1, CTR9, CTSO, CTSW, CTSZ, CTTNBP2NL, CTXN1, CUL1, CUL2, CUL3, CWC22, CWC27, CXorf38, CYGB, CYP11B2, CYP2A13, CYP4F12, CYYR1, DAAM1, DARS1, DBF4, DBR1, DCAF13, DCAF15, DCAF16, DCDC2, DCK, DCPH1, DCTN4, DDHD2, DDX1, DDX18, DDX21, DDX5, DDX55, DDX60, DDX60L, DEDD2, DEK, DEMA1, DENND4C, DENR, DEPDC1B, DHX15, DHX29, DHX40, DIO2, DIPK1A, DIS3L, DKKL1, DLD, DLGAP5, DLL4, DMTF1, DMTN, DMWD, DMXL1, DMXL2, DNAAF10, DNAAF2, DNAAF4, DNAI7, DNAJA1, DNAJA2, DNAJB6, DNAJC10, DNAJC2, DNAJC9, DNM1, DNM1L, DNTTIP2, DOCK10, DOCK4, DOHH, DONSON, DPH3, DPM1, DPP7, DPP8, DPY19L1, DPY19L3, DRAM2, DRC9, DROSHA, DSG2, DSN1, DTL, DUOX1, DUOXA2, DUSP2, DYNC1LI1, DYNC1LI2, DYNC2LI1, DZIP1, DZIP3, E2F8, EAF1, EAPP, EBAG9, EBI3, EBNA1BP2, ECHDC1, ECI2, ECPAS, ECT2, EDNRA, EED, EEF1A1, EEF1AKMT2, EEF1AKMT4, EEFSEC, EEIG2, EFCAB7, EFEMP1, EFHB, EFL1, EFNA3, EGFL6, EGFL7, EGR1, EHBP1, EHHADH, EID1, EIF2A, EIF2AK3, EIF2AK4, EIF2B1, EIF2S1, EIF3A, EIF3E, EIF3F, EIF3J, EIF3L, EIF3M, EIF4A2, EIF5, EIF5B, ELF1, ELMOD2, ELN, ELOVL6, EMILIN3, EML1, EML3, EMP3, ENOPH1, ENPEP, ENPP2, ENPP4, ENPP5, ENTPD2, ENTPD7, EOGT, EPB41L2, EPB41L3, EPC2, EPHX1, EPN1, EPPK1, EPS15, EPS8, ERBIN, ERF, ERGIC2, ERI1, ERLIN2, ERMAP, ERMP1, ESD, ESF1, ESRP1, ETAA1, ETFA, ETFDH, ETHE1, ETNPPL, ETV2, EXOC1, EXOC2, EXOC3L2, EXOC8, EXOSC10, EXOSC8, EXTL2, EZH2, F13A1, F2R, F3, FADS2, FAHD1, FAIM, FAM110C, FAM110D, FAM114A2, FAM13B, FAM174C, FAM20B, FAM217B, FAM220A, FAM221A, FAM228B, FAM3A, FAM3D, FAM43A, FAM76B, FAM81B, FAM89B, FAM8A1, FANCI, FANCL, FAP, FAR1, FASTKD1, FASTKD2, FASTKD3, FBN1, FBN2, FBRS, FBXL3, FBXL4, FBXL5, FBXO11, FBXO33, FBXO5, FCGBP, FEM1C, FEN1, FERMT2, FERRY3, FGF19, FH, FHL3, FIGNL1, FIRRM, FIZ1, FKBP14, FKBP8, FKTN, FLVCR1, FMR1, FNBP1L, FNDC10, FNDC4, FNTA, FOCAD, FOLH1, FOLR1, FOS, FOSB, FOSL1, FOXQ1, FOXS1, FREM2, FRMD4B, FRMD6, FSAF1, FUNDC1, FURIN, FXYD1, FXYD5, FYTTD1, FZD6, G2E3, G6PC3, G6PD, GABRP, GAL, GAL3ST1, GALNT1, GALNT7, GARIN5A, GBP1, GBP3, GCA, GCH1, GCLC, GDF15, GDI2, GEMIN2, GEN1, GET1, GFPT1, GGH, GGPS1, GGTA1, GHDC, GHR, GIMAP2, GIMAP7, GINM1, GIPC1, GKAP1, GLA, GLCE, GLI4, GLIPR1, GLIS3, GLOD4, GLT8D1, GLT8D2, GLUD1, GMCL1, GMNN, GNA15, GNAI1, GNAI3, GNL2, GNL3, GNLY, GNPAT, GNPTAB, GOLGA5, GOLGA8A, GOLM1, GOLM2, GON7, GORAB, GPAM, GPATCH1, GPBP1, GPC1, GPM6B, GPN3, GPNMB, GPR137C, GPR153, GPR162, GPRC5A, GPRC5C, GPSM3, GPX2, GPX3, GPX8, GRAMD1C, GRAMD2B, GRB14, GRINA, GRWD1, GSAP, GSKIP, GSPT2, GTF2B, GTF2E2, GTF2H1, GTF2H3, GUCA2A, H2AZ1, H2AZ2, HACD3, HACE1, HADH, HADHB, HAMP, HARS2, HAT1, HAUS1, HAUS3, HDAC7, HDGFL3, HDHD2, HEATR5A, HEATR5B, HECTD3, HERPUD2, HEXB, HGH1, HIBADH, HIBCH, HIC1, HIGD1A, HIP1R, HK2, HLTF, HMCN1, HMG20A, HMGB2, HMGCR, HMGN3, HMMR, HMX1, HNF1B, HNRNPA2B1, HNRNPC, HNRNPDL, HNRNPH1, HNRNPH3, HOATZ, HPS5, HSD11B2, HSD17B12, HSD17B4, HSD3B7, HSDL2, HSF2, HSP90AA1, HSP90B1, HSPA13, HSPA4, HSPA8, HSPB6, HSPBAP1, HSPG2, HSPH1, HTR2B, IARS1, IARS2, IBTK, ICE1, IER2, IER3, IFI16, IFI44, IFI44L, IFIH1, IFIT1, IFIT3, IFRD1, IFT38, IFT70A, IFTAP, IGFALS, IGSF8, IK, IKBIP, IL13RA1, IL15, IL17C, IL2RG, IL33, IL34, ILF2, IMPA1, IMPACT, INAFM1, ING2, INKA1, INSIG2, INTS12, INTS13, INTS2, INTS7, INTS8, INTU, INVS, IPO5, IQGAP1, IRAK1BP1, IRF2BP1, ISYNA1, ITFG1, ITGA3, ITGA6, ITGB3BP, ITPKC, IVNS1ABP, JADE3, JAG1, JAK1, JKAMP, JOSD2, JSRP1, JUNB, JUND, JUP, KANK3, KARS1, KATNA1, KATNBL1, KBTBD6, KBTBD7, KCNMB1, KCNS1, KCTD13, KCTD18, KCTD3, KDM3A, KDSR, KIAA0232, KIAA1586, KIF11, KIF14, KIF15, KIF20A, KIF21A, KIF23, KIF4A, KIFAP3, KIFBP, KIN, KIR2DS4, KIRREL2, KIZ, KLHDC2, KLHL13, KLHL5, KLHL8, KLK1, KLK11, KMO, KMT2E, KMT5C, KPNA2, KPNA3, KPNA4, KRABD4, KRABD5, KRCC1, KRIT1, KRT7, KYAT3, LACTB2, LAD1, LAMB1, LAMP2, LAMTOR3, LAP3, LARGE2, LARP7, LARS1, LCLAT1, LCN1, LCN2, LDHB, LEO1, LEPROT, LGALS3BP, LHPP, LIAS, LILRB3, LIMA1, LIMCH1, LIMS1, LIMS2, LIPA, LLPH, LMNB1, LNPK, LOC400499, LONRF1, LONRF2, LPCAT4, LPIN3, LRIF1, LRIG3, LRP11, LRPPRC, LRR1, LRRC1, LRRC10B, LRRC25, LRRC37A3, LRRC40, LRRC49, LRRC61, LRRC75B, LRRFIP1, LRRN1, LSG1, LSM14A, LTA4H, LTBP4, LTF, LXN, LY6E, LY75, LYN, LYPD3, LYPLA1, LYRM7, LYSET, LYZ, LZIC, M6PR, MACO1, MAD2L1, MAF1, MAGT1, MAL2, MAMDC2, MAN2A1, MAP1LC3A, MAP1S, MAP2K4, MAP3K11, MAP3K20, MAP3K4, MAP4K3, MAP4K4, MAP4K5, MAPKAPK5, MARCHF7, MASTL, MATR3, MAZ, MBD3, MBD4, MBOAT1, MC1R, MCC, MCMBP, MDFI, ME1, MECOM, MED16, MED4, MED6, MEIS2, MELK, MEN1, MEST, METAP2, METTL26, METTL4, METTL9, MFAP1, MFN1, MFSD1, MGME1, MGP, MIB1, MICU2, MICU3, MIEF2, MIER2, MIMS2, MINDY2, MINPP1, MIS12, MIS18A, MISP, MISP3, MITD1, MKKS, MLF1, MLF2, MLLT3, MLST8, MLXIPL, MMADHC, MMP26, MMP7, MMUT, MNAT1, MND1, MNS1, MOB1B, MORC4, MORF4L1, MOSPD1, MOSPD3, MPDZ, MPHOSPH10, MRFAP1L1, MRPL1, MRPL13, MRPL15, MRPL19, MRPL22, MRPL3, MRPL38, MRPL42, MRPL47, MRPS10, MRPS27, MRPS28, MRPS31, MRPS9, MRS2, MSC, MSH2, MSH6, MSL2, MSLN, MSMO1, MTCL1, MTDH, MTERF2, MTERF3, MTFP1, MTIF2, MTIF3, MTMR2, MTO1, MTPAP, MTR, MTRES1, MTREX, MTSS2, MUC5AC, MUC5B, MUC8, MXRA8, MYB, MYH10, MYL9, MYO1B, NAA15, NAA50, NAA80, NADK2, NAE1, NALF1, NALF2, NANP, NAP1L3, NAP1L5, NAPG, NARS1, NASP, NAT1, NAT14, NCAPG, NCAPG2, NCCRP1, NCEH1, NCOA4, NDC80, NDP, NDUFA5, NDUFAF4, NDUFAF7, NEFM, NEK4, NEK7, NEMF, NET1, NETO2, NFE2L2, NFKB2, NFKBID, NFU1, NFXL1, NFYB, NGFR, NHERF2, NHS, NIBAN2, NIPSNAP2, NIPSNAP3A, NIT2, NKG7, NLK, NME5, NME7, NMI, NMT2, NOL8, NOP58, NPAS3, NPEPPS, NPHP3, NPIPB15, NPTN, NPTXR, NPW, NR1D1, NR1H2, NR4A1, NRBF2, NRM, NRSN2, NSF, NSRP1, NT5C2, NT5C3A, NTHL1, NTN4, NUCB1, NUCB2, NUDCD2, NUDT12, NUDT14, NUDT15, NUDT5, NUDT9, NUF2, NUP107, NUP205, NUP35, NUP62CL, NUP88, NUSAP1, OARD1, OAT, OBI1, ODC1, OFD1, OGN, OGT, OLFM4, OMA1, OPN3, ORC3, ORC6, ORMDL1, OSBPL11, OSBPL1A, OSBPL9, OSGIN1, OSR1, OSTF1, OTUB1, OTUD6B, OXR1, P2RY14, PABIR2, PAK1IP1, PAK4, PALB2, PALLD, PAM, PAPOLA, PAPSS2, PARG, PARP2, PAXIP1, PAXX, PBDC1, PBK, PCDH1, PCID2, PCIF1, PCLAF, PCMT1, PCMTD2, PCNA, PCSK5, PCYOX1, PDCD10, PDCD4, PDE4DIP, PDGFC, PDHB, PDHX, PDIA3, PDIA6, PDLIM7, PDZD8, PDZK1IP1, PEG3, PEMT, PENK, PET117, PEX2, PEX3, PGAP6, PGBD1, PGF, PGM2, PGM3, PHACTR2, PHAX, PHKB, PHTF1, PHYH, PI16, PI4K2B, PIBF1, PICALM, PIERCE2, PIGA, PIGB, PIGF, PIGK, PIK3CA, PIP5K1B, PIP5K1C, PJVK, PKD2, PKM, PLA1A, PLA2G4A, PLA2G4F, PLA2G7, PLAGL1, PLCB4, PLD3, PLEC, PLEKHB2, PLEKHF1, PLEKHG1, PLEKHG5, PLEKHH1, PLIN2, PLIN4, PLK2, PLOD2, PLPBP, PLPP6, PLPP7, PLPPR2, PLPPR4, PLRG1, PLTP, PLVAP, PMAIP1, PNISR, PNMA8A, PNN, PNPLA2, PNPLA6, PNPLA8, PNPT1, POC1B, PODXL, POGLUT1, POGLUT2, POGLUT3, POLA1, POLE2, POLI, POLK, POLR2B, POLR3B, PON2, POP5, POR, POSTN, POT1, PPA1, PPDPF, PPIC, PPID, PPIG, PPIL1, PPIL4, PPIP5K2, PPM1B, PPP1R12A, PPP1R13L, PPP1R15A, PPP1R15B, PPP1R1B, PPP1R2, PPP2R3C, PPP2R5C, PPP3CA, PPP3R1, PPP4C, PPT1, PPT2, PPWD1, PRAF2, PRAMEF11, PRB1, PRB3, PRC1, PRDX3, PRELID3B, PRH1-TAS2R14, PRICKLE3, PRIM1, PRIMPOL, PRKAR1B, PRKAR2B, PRKCI, PRKCSH, PRKD1, PRKDC, PRMT3, PRMT6, PROM1, PRP4K, PRPF18, PRPF38A, PRPF39, PRPS2, PRPSAP2, PRR12, PRR19, PRR36, PRRC2A, PRRG2, PRRX2, PRSS12, PRSS8, PRTFDC1, PRXL2B, PSCA, PSD, PSD3, PSIP1, PSMA2, PSMA3, PSMA4, PSMA5, PSMA6, PSMB1, PSMC2, PSMD1, PSMD10, PSMD14, PSMD6, PSMD7, PSPH, PTCD3, PTER, PTGDS, PTMS, PTN, PTP4A2, PTP4A3, PTPA, PUS7, PVRIG, PWWP2B, PXDN, PXK, PYCR1, PYGL, PYROXD1, QNG1, QRSL1, QTRT2, RAB11FIP2, RAB1A, RAB1B, RAB22A, RAB23, RAB27A, RAB31, RAB3IL1, RAB9A, RABGGTB, RACGAP1, RAD21, RAD50, RAD51AP1, RAI14, RALA, RALGAPA1, RAMP2, RAMP3, RAN, RANBP6, RANBP9, RAP1GDS1, RAP2C, RARG, RARS1, RASA1, RASD1, RASGRP1, RASL10B, RAVER1, RAVER2, RB1CC1, RBBP5, RBBP7, RBBP8, RBIS, RBM25, RBM3, RBM34, RBM4, RBM6, RBMX, RBMXL1, RBPJ, RCBTB2, RCE1, RCN2, RDH11, RECQL, REEP6, RELA, RELB, RESF1, RETREG1, RFC1, RFC4, RFNG, RGMA, RGS7BP, RHOB, RHOBTB1, RHOD, RHOG, RHOQ, RHOT1, RIDA, RILP, RIN1, RIN2, RINT1, RIT1, RLF, RLIG1, RMDN1, RMI1, RMND1, RND3, RNF122, RNF13, RNF14, RNF141, RNF167, RNF169, RNF20, RNF208, RNF39, RNFT1, ROBO1, RP2, RPA1, RPAP3, RPE, RPF1, RPF2, RPGRIP1L, RPL4, RPRD1A, RPRM, RPS6KA4, RPS6KC1, RRAS, RRAS2, RRM1, RRM2, RRM2B, RRN3, RRP15, RRP9, RSPH1, RSPO3, RSRC2, RSRP1, RTCA, RTN4R, RTRAF, RUBCNL, RUNDC3B, RUSF1, RWDD3, S100A10, S100A2, S100A4, S100A8, SACM1L, SACS, SAMD3, SAMHD1, SAMTOR, SANBR, SATB2, SAXO6, SBNO2, SCAF1, SCAF8, SCAMP4, SCAPER, SCARB2, SCARF2, SCFD1, SCGB3A1, SCIN, SCN1B, SCOC, SCP2, SCPEP1, SCRN1, SCYL3, SDAD1, SDC2, SDCBP, SDHAF3, SDHD, SEC22A, SEC23A, SEC23B, SEC24B, SEC63, SECTM1, SELENOF, SELENON, SEMA4B, SENP6, SEPHS2, SEPTIN11, SERAC1, SERINC1, SERINC2, SERPINA3, SERPINF2, SERPING1, SERTAD2, SET, SEZ6, SEZ6L2, SF3A2, SF3B4, SFN, SFRP5, SFTA2, SGCE, SGO2, SGPP1, SH2B2, SH2D3A, SH3BGRL3, SH3BP1, SH3GL1, SHARPIN, SHCBP1, SHISA4, SHKBP1, SHPRH, SHROOM1, SIRT2, SIT1, SKA1, SKIC3, SKIC8, SLAIN1, SLBP, SLC10A3, SLC12A2, SLC16A14, SLC16A3, SLC18B1, SLC19A2, SLC22A3, SLC25A13, SLC25A32, SLC25A40, SLC25A43, SLC25A46, SLC27A6, SLC30A5, SLC30A9, SLC35A1, SLC35A5, SLC35B3, SLC37A3, SLC38A2, SLC38A6, SLC38A9, SLC39A10, SLC39A4, SLC39A6, SLC44A3, SLC46A3, SLC48A1, SLC4A1AP, SLC4A2, SLC66A3, SLC67A1, SLC7A5, SLC9A1, SLC9A6, SLCO4A1, SLFN11, SLITRK6, SLTM, SLU7, SMAP1, SMARCA1, SMARCA5, SMARCE1, SMC2, SMC3, SMC4, SMG1, SMIM14, SMIM15, SMIM29, SMNDC1, SMURF2, SMYD3, SMYD5, SNAPC2, SNCAIP, SNRK, SNTN, SNW1, SNX10, SNX14, SNX2, SNX30, SNX4, SNX6, SNX7, SOCS3, SOD3, SORBS3, SOX18, SP5, SPA17, SPAG1, SPAG5, SPART, SPATA20, SPATA7, SPATS2, SPC25, SPI1, SPRED3, SPRYD3, SPSB1, SPSB4, SPTAN1, SPTLC2, SRBD1, SRP54, SRP72, SRR, SRSF10, SRSF3, SRSF6, SRSF7, SS18L1, SSB, SSBP1, SSBP4, SSC4D, SSC5D, SSR1, SSR3, ST6GAL2, STAM, STAMBPL1, STIL, STING1, STK38, STK39, STRN4, STT3A, STT3B, STX18, STXBP2, STXBP3, SUB1, SUCLA2, SUCLG1, SUCLG2, SUCO, SUDS3, SUMO1, SUPT20H, SWAP70, SYDE1, SYDE2, SYNC, SYNCRIP, SYNJ2BP, SYT1, SYTL4, TAB2, TACR2, TADA1, TAF11, TAF1A, TAF1D, TAF5, TAF6, TAF7, TAF9, TAF9B, TAGLN, TANK, TARS1, TASOR, TAX1BP1, TBC1D31, TBC1D32, TBC1D8B, TBCCD1, TBCE, TBCK, TBKBP1, TBPL1, TCAIM, TCEAL7, TCEAL8, TCEAL9, TCF12, TCF15, TCP1, TDP2, TDRD7, TEFM, TESK1, TEX9, TFAP4, TFB2M, TFEB, TFF3, TGFB1, THAP1, THAP10, THOC2, THOC7, THUMPD1, THUMPD3, TIA1, TICAM1, TIGAR, TIGD1, TIGD2, TIGD5, TIMM17A, TIMM21, TLCD1, TLCD3B, TLE2, TLN1, TM2D3, TM7SF2, TM9SF2, TMA16, TMEM106C, TMEM115, TMEM117, TMEM123, TMEM126A, TMEM135, TMEM144, TMEM14B, TMEM150C, TMEM167A, TMEM168, TMEM17, TMEM170B, TMEM176A, TMEM200A, TMEM214, TMEM222, TMEM237, TMEM263, TMEM39B, TMEM54, TMEM59L, TMEM69, TMEM87A, TMEM87B, TMEM88, TMF1, TMSB15A, TMUB1, TMX1, TNFAIP2, TNFRSF12A, TNFRSF1A, TNFRSF4, TNFSF10, TNFSF12, TNK1, TOB2, TOGARAM1, TOMM20, TOP2A, TOP2B, TOPBP1, TOPORS, TP53, TP53I11, TP53TG5, TPBGL, TPRKB, TPX2, TRAF5, TRAPPC1, TRAPPC11, TRAPPC13, TRAPPC2, TRAPPC6B, TRAPPC8, TRIB2, TRIM22, TRIM24, TRIM28, TRIM47, TRIM59, TRIM6, TRIP4, TRIT1, TRMT10C, TRMT11, TRMT6, TRNP1, TRNT1, TRPT1, TSC22D4, TSLIG1, TSLIG3A, TSLIG3B, TSLIG3C, TSNAX, TSPAN10, TSPAN6, TSPYL5, TSR1, TSTD2, TTC13, TTC14, TTC19, TTC27, TTC3, TTC33, TTC8, TTF2, TTK, TUBE1, TUNAR, TWSG1, TXN, TXNDC16, TXNDC9, TXNRD1, TYMP, TYMS, U2SURP, UAP1, UBA3, UBA5, UBALD1, UBE2D1, UBE2D3, UBE2J1, UBE2K, UBE2Q2, UBE2T, UBE2V2, UBE4A, UBLCP1, UBP1, UBQLN1, UBR3, UBR5, UBR7, UBXN11, UBXN4, UBXN8, UCHL3, UCP2, UFC1, UFL1, UFSP2, UGCG, UGDH, UGP2, UGT8, UNC93B1, UPF2, UPRT, UQCRC2, USF2, USP1, USP16, USP46, USP47, USP5, USP8, UTP11, UTP18, UTP20, UTP3, UXS1, VAMP2, VAMP7, VBP1, VCAN, VDAC3, VEZF1, VEZT, VLDLR, VPS26A, VPS29, VPS35, VPS37A, VPS45, VPS4B, VPS51, VPS54, VRK1, VSIR, VTI1B, WASHC2A, WASHC2C, WASHC3, WBP4, WDR11, WDR12, WDR19, WDR24, WDR26, WDR41, WDR44, WDR47, WDR70, WIF1, WIPI1, WNT10B, WNT5A, WNT8B, WSB2, XAB2, XPO1, XPOT, XRCC5, XRN2, YARS2, YDJC, YEATS4, YES1, YIF1B, YIPF5, YME1L1, YTHDC2, YTHDF2, YWHAB, ZBBX, ZBED8, ZBTB11, ZBTB2, ZBTB35, ZBTB41, ZBTB6, ZBTB7B, ZC3H11A, ZC3H12C, ZC3H7A, ZC3H8, ZCCHC9, ZCRB1, ZDHHC13, ZDHHC23, ZDHHC24, ZFAND1, ZFP1, ZFP36, ZFP62, ZFPM1, ZG16B, ZHX1, ZKSCAN1, ZMAT1, ZMAT5, ZMYM4, ZNF112, ZNF121, ZNF135, ZNF14, ZNF140, ZNF165, ZNF189, ZNF195, ZNF200, ZNF205, ZNF213, ZNF217, ZNF22, ZNF227, ZNF23, ZNF25, ZNF260, ZNF266, ZNF273, ZNF277, ZNF280D, ZNF281, ZNF300, ZNF304, ZNF32, ZNF320, ZNF329, ZNF358, ZNF367, ZNF385A, ZNF404, ZNF415, ZNF420, ZNF440, ZNF45, ZNF462, ZNF467, ZNF468, ZNF506, ZNF521, ZNF524, ZNF558, ZNF561, ZNF564, ZNF566, ZNF57, ZNF573, ZNF574, ZNF580, ZNF594, ZNF596, ZNF600, ZNF605, ZNF628, ZNF700, ZNF711, ZNF75A, ZNF766, ZNF776, ZNF823, ZNF83, ZNF879, ZNF880, ZSCAN16, ZSWIM6, ZSWIM9, ZUP1, ZWILCH, ZWINT, ZYX

Column: Table_1.xlsx-Stages_III-IV_vs_Control-gene_symbol
Caption: Stratified analysis allowed the identification of phase and disease stage where dysregulation occurred ( **Supplementary Table S1**)  Click here for additional data file
Genes (1096): AASDHPPT, ABCB10, ABCC3, ABCE1, ABRAXAS1, ACADM, ACKR1, ACOT13, ACSL3, ACTR6, ADAM12, ADAMTS10, ADAMTS3, ADAMTSL4, ADAT1, ADCY8, ADGRL4, AFG3L2, AGGF1, AGL, AGPS, AGR3, AIRIM, AK3, AKIRIN1, AKR1C3, ALDH1A1, ALDH9A1, ALG14, ALMS1, ANK2, ANKMY2, ANKRD13C, ANKRD29, ANKRD6, ANLN, ANO4, ANP32E, ANXA3, ANXA7, AP2A1, APOBEC3B, APOD, APPL1, AQP3, ARFGAP3, ARHGAP18, ARHGDIA, ARL14EP, ARL15, ARMC3, ARMCX1, ARMCX3, ARMCX5, ASAP2, ASB3, ASF1A, ASNSD1, ASPDH, ATAD1, ATAD2, ATG4C, ATL1, ATMIN, ATP1B1, ATP23, ATP2C1, ATP5PB, ATP8B1, ATPAF1, AURKA, B3GALNT1, B3GNT8, BAG2, BANF1, BAZ1A, BBC3, BBIP1, BBS12, BBS2, BBS4, BBS7, BCAS2, BCL3, BEX5, BIVM, BLOC1S2, BLOC1S6, BNIP2, BORCS7, BPGM, BPIFA2, BPIFB1, BRCC3, BRI3BP, BRSK1, BTBD2, BTG2, BTN3A3, BUB1B, C11orf97, C17orf75, C1D, C1GALT1C1, C1QL1, C1orf94, C2CD4A, C2CD4B, C2CD5, C2orf69, C2orf76, C3orf38, C4BPA, C4orf46, C5orf34, C6orf120, C7orf57, C8orf48, CA2, CAAP1, CACHD1, CADM1, CALCOCO1, CAP2, CAPSL, CAPZA2, CARD16, CASP3, CASP6, CASP8AP2, CAV1, CAV2, CBR4, CBX3, CCDC146, CCDC43, CCDC59, CCDC91, CCDC92B, CCNA1, CCNA2, CCNB1, CCNB2, CCNE2, CCNJ, CCNYL1, CCT6B, CD33, CD37, CD74, CDC23, CDC42EP1, CDC6, CDCA7L, CDH13, CDK1, CDO1, CENPB, CENPE, CENPF, CENPH, CENPK, CENPL, CENPQ, CENPS, CENPU, CENPW, CEP55, CEP57, CEP76, CETN2, CETN3, CFAP263, CFAP36, CFAP95, CFD, CFI, CFL1, CHCHD3, CHMP2B, CHMP4C, CHMP5, CHORDC1, CHPF, CHSY1, CHUK, CHURC1, CIC, CIPC, CITED4, CLCC1, CLDN4, CLEC3B, CLGN, CLNS1A, CMAS, CMPK2, CMSS1, CMTR2, CNN3, CNOT7, CNTN3, COIL, COL21A1, COL6A1, COL6A2, COMMD2, COMP, COPS5, COQ5, COX7B, CPE, CPM, CPNE7, CPSF3, CRACD, CREB3L1, CRISPLD1, CRNKL1, CRY1, CSDE1, CSRP2, CST1, CSTF2, CTF1, CTHRC1, CTNNB1, CTSW, CTSZ, CUL2, CWC22, CWC27, CXorf38, CYP11B2, CYP2A13, CYP4A11, CYP4F12, DACH1, DACT1, DARS1, DBF4, DBR1, DCAF13, DCDC2, DCK, DCPH1, DDX60, DDX60L, DHX29, DIO2, DKK3, DLGAP5, DMTN, DMWD, DMXL1, DNAAF10, DNAAF2, DNAAF4, DNAI7, DNAJA2, DNAJB6, DNAJC10, DNAJC9, DOCK4, DONSON, DPH3, DPY19L1, DPY19L3, DRAM2, DRC9, DSG2, DTL, DUOX1, DUSP1, DYNLRB2, E2F8, EAF1, EAPP, EBAG9, EBNA1BP2, ECI2, ECT2, EED, EEF1AKMT2, EEIG2, EFCAB7, EFEMP1, EFHB, EGFL6, EGR1, EHHADH, EI24, EIF2AK3, EIF2AK4, EIF3E, EIF3F, ELN, ELOVL6, EMILIN3, EML1, EML3, EMP3, ENOPH1, ENPP4, ENPP5, ENTPD7, EOGT, EPB41L3, EPC2, EPHX1, EPN1, ERGIC2, ERI1, ERLIN2, ERMAP, ESF1, ETAA1, ETFA, ETNPPL, EXOC3L2, EXOC8, EZH2, F13A1, F2R, FAHD1, FAIM, FAM13B, FAM162B, FAM169A, FAM217B, FAM221A, FAM3D, FAM81B, FANCI, FANCL, FASTKD3, FBN2, FBXL4, FBXO33, FBXO5, FEM1C, FH, FIGNL1, FIRRM, FIZ1, FKBP14, FKBP8, FLVCR1, FNBP1L, FOCAD, FOLH1, FOS, FOSB, FREM2, FSAF1, FUNDC1, FURIN, FZD6, GALNT7, GAST, GATM, GBP3, GCA, GCH1, GCLC, GET1, GGH, GGPS1, GGTA1, GHR, GHRL, GIMAP2, GIMAP7, GINM1, GINS1, GIPC1, GJB6, GKAP1, GLA, GLT8D2, GLUD1, GMCL1, GMNN, GNL2, GNLY, GOLGA5, GOLGA7B, GOLM1, GON7, GORAB, GPAM, GPATCH1, GPBAR1, GPR137C, GPSM3, GPX3, GPX8, GRB14, GRK2, GSKIP, GSPT2, GSTT4, GTF2B, GTF2H3, GUCA2A, H2AZ1, H2AZ2, H4C3, HABP2, HACD1, HACD2, HADH, HAT1, HAUS1, HAUS3, HDAC7, HDGFL3, HEATR5B, HECTD3, HERPUD2, HIBADH, HIBCH, HIGD1A, HIP1R, HK2, HLTF, HMCN1, HMG20A, HMGB2, HMGN3, HMMR, HMX1, HNF1B, HOATZ, HPS5, HS2ST1, HSD17B12, HSDL2, HSF2, HSP90B1, HSPA13, HSPB6, HSPG2, HTR2B, ICE1, IER2, IER3, IFI44, IFI44L, IFI6, IFIH1, IFIT1, IFIT3, IFNL2, IFT38, IFT70A, IKBIP, IL13RA1, IL17C, IL2RG, IL33, IL34, ILF2, IMPACT, ING2, INTS2, INTU, IPO5, IQGAP2, IRAK1BP1, IRF2BP1, IRX3, IRX4, ISOC1, JKAMP, JOSD2, JSRP1, JUNB, JUND, JUP, KATNA1, KBTBD6, KBTBD7, KCNS1, KCTD18, KDSR, KIF11, KIF14, KIF15, KIF20A, KIF21A, KIF23, KIF4A, KIN, KIR2DS4, KIZ, KLF10, KLHL15, KLHL5, KLHL8, KMO, KMT5C, KPNA2, KPNA3, KRABD4, KRABD5, LACTB2, LAD1, LAMA1, LAMTOR3, LAP3, LCLAT1, LEFTY1, LHFPL3, LIAS, LILRB3, LIMCH1, LIMS1, LIPA, LLPH, LMNB1, LNPK, LRIF1, LRP11, LRR1, LRRC25, LRRC34, LRRC40, LRRN1, LSM5, LXN, LY75, LYPD3, LYRM1, LYSET, LYZ, LZIC, M6PR, MACO1, MAD2L1, MAN2A1, MAP4K3, MASTL, MBOAT1, ME1, MECOM, MED4, MELK, MEST, METTL4, MGME1, MGP, MIB1, MICU2, MID1, MIS12, MIS18A, MITD1, MKKS, MLF1, MLLT3, MLXIPL, MMP10, MMP26, MMP7, MMUT, MND1, MNS1, MOB1B, MORC4, MOSPD3, MRPL1, MRPL13, MRPL15, MRPL19, MRPL22, MRPS28, MRPS9, MSH2, MSL2, MSMO1, MT1F, MT1G, MT1M, MTCL1, MTERF3, MTFMT, MTIF3, MTPAP, MTRES1, MTSS2, MUC5B, MUC8, MYB, NAA15, NAE1, NALF1, NAP1L3, NAP1L5, NAT1, NCAPG, NCAPG2, NCEH1, NDC80, NDP, NDUFA5, NDUFAF4, NEFM, NEK4, NETO2, NFU1, NFYB, NHS, NIPSNAP2, NIPSNAP3A, NLGN1, NLGN2, NLK, NME5, NME7, NMT2, NMU, NPAS3, NPPA, NPY1R, NR1D1, NR4A1, NRBF2, NSF, NSRP1, NTN4, NUCB2, NUDCD2, NUDT12, NUDT15, NUF2, NUFIP1, NUP35, NUP62CL, NUSAP1, OBI1, OIP5, OLFM4, OPN3, ORC6, OSBPL1A, OSGIN1, OSTF1, OTUD6B, OXR1, P2RY14, PABIR2, PABPC4L, PAEP, PAG1, PAK4, PALB2, PALLD, PAPOLA, PARG, PAXIP1, PBDC1, PBK, PCDH1, PCDHB16, PCLAF, PCMTD2, PCSK5, PCYOX1, PDCD10, PDCD7, PDE4DIP, PDGFC, PEG3, PENK, PET117, PEX2, PHACTR2, PHAX, PHKB, PHYH, PI16, PIBF1, PIGK, PIGW, PIP5K1B, PJVK, PKM, PLA2G2A, PLA2G4A, PLA2G4F, PLA2G7, PLEC, PLEKHG1, PLIN4, PLK2, PLOD2, PLPP6, PLPPR4, PLRG1, PMAIP1, PNMA8A, PNPLA2, POC1B, PODXL, POGLUT1, POGLUT2, POGLUT3, POLA1, POLE2, POLR3B, POP5, POSTN, PPDPF, PPIC, PPID, PPIL1, PPIL4, PPIP5K2, PPP1R1B, PPP2R3C, PPP3R1, PPWD1, PRAMEF11, PRB1, PRB3, PRC1, PRELID3B, PRF1, PRH1-TAS2R14, PRICKLE1, PRKCSH, PRKD1, PRMT3, PRMT6, PROM1, PRPF18, PRPF38A, PRPF39, PRPSAP2, PRR12, PRTFDC1, PSCA, PSD3, PSIP1, PSMA5, PSMA6, PSPH, PTCD3, PTER, PUS7, QNG1, QPCT, QTRT2, RAB11FIP2, RAB1B, RAB22A, RAB23, RAB31, RAB3IL1, RAB42, RACGAP1, RAD51AP1, RAI14, RANBP6, RAP1GDS1, RAP2C, RARG, RARS1, RASD1, RASGRP1, RAVER1, RB1CC1, RBBP5, RBIS, RBM3, RBM34, RCBTB2, RDH11, RECQL, REG3G, RESF1, RFC4, RFWD3, RGMA, RGS7BP, RHOB, RHOBTB1, RHOQ, RHOT1, RIDA, RILP, RIN1, RINT1, RIT1, RLF, RLIG1, RMI1, RND3, RNF39, RNFT1, ROBO1, RP2, RP9, RPE, RPGRIP1L, RPS6KC1, RRM1, RRM2, RRM2B, RRN3, RRP15, RSPH1, RSRC1, RUBCNL, RUNDC3B, RWDD3, S100A1, SACS, SAMTOR, SANBR, SAXO6, SBNO2, SCAF1, SCAF8, SCNN1G, SCPEP1, SCYL3, SDAD1, SDHAF3, SEC23A, SEPHS1, SERPING1, SERTAD2, SEZ6, SF3A2, SF3B4, SFRP4, SGCE, SGO2, SH2B2, SH3BP1, SHCBP1, SHPRH, SIRPB1, SKA1, SLBP, SLC12A2, SLC16A14, SLC16A3, SLC16A4, SLC16A6, SLC16A9, SLC18B1, SLC19A2, SLC25A32, SLC25A43, SLC25A46, SLC27A6, SLC30A2, SLC38A6, SLC38A9, SLC39A6, SLC39A7, SLC44A3, SLC47A1, SLC4A2, SLC9A6, SLCO4A1, SLFN11, SLITRK6, SLU7, SMARCA1, SMC2, SMC3, SMIM15, SMNDC1, SMURF2, SNTN, SNX30, SOCS3, SOD3, SORBS3, SPA17, SPAG1, SPAG5, SPATA31G1, SPATA7, SPC25, SPIN4, SPRED3, SPRYD3, SPTAN1, SRBD1, SRP72, SRSF10, SSC4D, SSC5D, ST6GAL2, STAMBPL1, STK39, STRN4, STT3B, STXBP2, STXBP6, SUCLA2, SUCO, SUMO1, SWAP70, SYDE2, SYNC, SYNJ2BP, SYT1, SYTL4, TACR2, TADA1, TAF1A, TAF1D, TAX1BP1, TBC1D31, TBC1D32, TBCCD1, TBPL1, TCEAL7, TCEAL8, TCN1, TDP2, TEFM, TEX48, TEX9, TG, TGFB1, THAP1, THAP10, THOC7, TIGAR, TIGD1, TIGD2, TIPIN, TLCD3B, TLN1, TM4SF18, TMA16, TMEM117, TMEM126A, TMEM135, TMEM144, TMEM14B, TMEM167A, TMEM17, TMEM170B, TMEM178A, TMEM200A, TMEM214, TMEM237, TMEM263, TMEM35A, TMEM69, TMEM87B, TMF1, TMSB15A, TNFAIP2, TNFSF10, TNK1, TOB2, TOGARAM1, TOMM20, TOP2A, TOPBP1, TOPORS, TPRKB, TRAPPC1, TRAPPC13, TRAPPC2, TRAPPC6B, TRIM24, TRIM28, TRIM59, TRIM6, TRMT11, TRMT6, TRPM5, TSLIG3B, TSNAX, TSPAN6, TSPYL4, TSPYL5, TTBK1, TTC33, TTF2, TTK, TUBE1, TUNAR, TWSG1, TXNDC16, TXNDC9, TYMS, U2SURP, UBA3, UBALD1, UBE2D1, UBE2Q2, UBE2T, UBE2V2, UBLCP1, UBR3, UBXN11, UBXN8, UCHL3, UFL1, UFSP2, UGDH, UGT8, UPRT, USP46, USP5, UTP20, UTP3, UXS1, VAMP2, VAMP7, VASH2, VEZT, VGLL3, VLDLR, VPS54, VRK1, VTCN1, WBP4, WDR11, WDR41, WDR44, WDR47, WIF1, WNT10B, YEATS4, YIPF5, YTHDF2, YWHAB, ZBBX, ZBED8, ZBTB11, ZBTB2, ZBTB35, ZBTB41, ZBTB6, ZBTB7B, ZC3H12C, ZC3H7A, ZCRB1, ZDHHC23, ZFAND1, ZFP1, ZFP36, ZHX1, ZNF112, ZNF121, ZNF14, ZNF140, ZNF22, ZNF227, ZNF23, ZNF25, ZNF260, ZNF277, ZNF280C, ZNF280D, ZNF281, ZNF304, ZNF329, ZNF367, ZNF385A, ZNF420, ZNF440, ZNF45, ZNF462, ZNF468, ZNF506, ZNF521, ZNF566, ZNF573, ZNF580, ZNF594, ZNF596, ZNF628, ZNF639, ZNF766, ZNF776, ZNF823, ZNRF2, ZSCAN16, ZSWIM9, ZUP1, ZWILCH, ZWINT, ZYX
